Paper: PMC5450043
Gene lists read by software from the paper's tables and supplementary files (Rummagene). Names were converted to human gene symbols, whatever the organism studied; row order is not kept.

Column: Table2.XLSX-Primers_used-Gene_Name; Table1.XLSX-Crispr_gRNA-Gene_Name; fphys-08-00365.nxml--Accession_no; fphys-08-00365.nxml--Unnamed_0
Caption: the same probe sequences as those on the microarray chip. The primers (Supplementary Table **2**)  Table lists the primers used in the present study  Click here for additional data file
Genes (9): SLC2A3, P4HA1, ENO2, ERO1A, PLOD2, LOX, EGLN3, SPAG4, ADM

Column: Table7.XLSX-Hypomethylated_with_hypoxia-Gene_Name
Caption: genes were >1.5-fold (P < 0.05) hypermethylated (Supplementary Table 6) or hypomethylated (Supplementary Table **7**)  Genes hypomethylated with chronic hypoxia exposure  Click here for additional data file
Genes (14): RTF1, MTMR7, ART1, ETV4, BRD2, ARRDC2, GABARAPL2, DAZAP1, TMEM87B, ZBTB11, IER3IP1, ZNF469, MAD1L1, SCOC

Column: Table4.XLSX-Downregulated_mRNA-GeneSymbol
Caption: In response to chronic hypoxia, 1,0**4**  Table lists the genes downregulated by hypoxia exposure  Click here for additional data file
Genes (607): CRTAC1, LDB2, ESPL1, ELAPOR1, WIPF1, STK32C, ZBTB24, GUCY1A2, PPME1, TMT1A, SKP2, MCM4, LYPLA2, NCAPD3, KPNA5, CAPN15, HPSE, GZMA, PARPBP, TOP2A, NEFM, SPG7, LIPG, FAM111B, MIS18A, FANCA, RASGRP3, HNRNPA2B1, KIF20A, PTTG1, AKR1C1, RGS4, ALDH1A1, SMKR1, CYTL1, E2F2, LCE2A, PRDX1, PHACTR4, PIK3C2B, HBQ1, PALD1, IRAK2, PIERCE1, FRY, LPXN, SESN3, BCAP29, PPM1F, KDM4C, DIRAS3, AURKB, CD200, AHNAK, ANLN, AMD1, THEM4, KCTD12, SLC68A1, MRPL19, ALDH1A2, SERPIND1, THOC3, WDR4, GLYCTK, CNIH3, POLR3H, CYCS, CDCA5, CDCA2, UBE2NL, MCM5, ACE, PYCR3, DPF1, GPX3, EPHB6, SLC36A4, ADAMTS18, ACADSB, MFN2, SHCBP1, FXYD2, POC1A, SKA1, PLXNA4, SGO1, ACBD7, FAM24B, ENSA, POLR3K, NAPA, CSTF3, SHANK3, NCEH1, SLC25A15, UBE2C, IDH3B, AZIN2, ESCO2, HDGF, ZSCAN31, TTK, BLM, SRSF3, PRIM1, KPNA2, TTC29, BUB3, SPTLC3, MT1B, MT-ND1, FBXO9, PLA2G5, SRSF2, SPTBN1, NUP42, GINS3, CCNL2, WDR62, GJA4, RNF7, SOCS3, KCNMA1, HSD11B1, ASF1B, PAIP1, KRT15, KIF18A, HIF1A, TUBG1, SGO2, TMEM97, FSTL5, DDX39B, GPX1, GSTZ1, KIF15, SLC6A16, SPTBN5, PCNX4, BRCA1, TSPAN5, TCF15, TM4SF18, USB1, ORC1, TPD52L1, XRCC2, PNPO, MFSD2A, AUNIP, ALKBH8, FAHD1, ME1, NEK2, B3GALNT2, C17orf58, FAM124B, WWOX, DEPDC1, GCNT2, CD163L1, NASP, TMEM164, UBE2J2, TNFRSF11B, NQO1, APOBEC3B, CSF3, POLQ, POLE2, PCNA, DACT3, TRIM14, DHCR24, MAD2L1, CYP26B1, ALDH4A1, TBC1D7, CTSV, TFEB, PMS1, SBNO1, MELK, CYB5R4, CDKN3, NUF2, YTHDF1, NRROS, HNRNPD, RFC3, FANCD2, AP1B1, KIF11, LARP6, ADAMTS1, VSIG1, ADAMTS9, FEN1, SLC4A3, WWTR1, CYB561, ZFP64, PGBD4, PTTG2, HMOX1, MCM2, UBAP2L, CIT, PPT1, PLA2G4A, CEP55, CKS1B, PRR11, NOS3, GIMAP4, CENPW, LYN, CEND1, TMEM171, MED27, FOXM1, DECR2, TMSB15A, ERCC6L, MAP2K6, E2F1, MSRA, CENPP, SRD5A1, CKS2, MND1, CHAC2, DHFR, CHST11, SAPCD2, SLC18B1, CENPA, IL1R1, VRK1, CCNF, MCFD2, UBE2S, GNAS, OR5L2, MAGEF1, SPAG16, PDE2A, SACK1D, CDCA3, PPM1D, GTSE1, SNCB, SHLD1, ZNF396, OIP5, PDXP, ATF7IP2, GINS1, PIH1D2, PLAT, MT-ATP8, PIMREG, C5orf58, FBXO2, TROAP, GDF3, AQP11, GCAT, LIPT2, MKKS, MSMB, PLK1, WDR77, ACAT2, SLC37A2, ATP5MC1, CST2, VIPR1, LCN6, ATP6V0E2, FLOT2, HS1BP3, NDC80, NCF2, TFF3, RUMY4, GIMAP7, PLCL1, ZYG11A, ELAC2, AKR1C8, TRIP13, SURF4, TEDC2, CAVIN3, DUSP4, KREMEN1, F2R, MT-CO3, ITGB8, INCENP, EFR3B, PHB1, CDC45, GIN1, PLLP, AKR1B10, PROX1, HELLS, PLEKHB2, PSG8, STEAP1, KIF19, SFPQ, ARHGAP28, FGF16, CDC25B, RAD54L, TDRKH, NID2, PKMYT1, EIF5A, GPATCH2, FNDC10, SHMT1, MPDU1, CCDC134, HTR7, TK1, TKTL1, PGF, ABTB3, CCNA2, UPRT, ADAMTS4, EWSR1, CCNA1, AURKA, SHC1, PRSS35, ATP11C, G6PD, HNRNPA3, ZNF207, UHRF1, GON7, CYP26A1, NINJ2, HS3ST1, F2RL3, SPATA13, DNM3, ABAT, NUSAP1, CDKN2C, KLK6, RPS26, KLHL5, GMPR, CHAF1A, ADGRA3, NAP1L5, PGD, CENPL, DEPDC1B, SPAG5, GBP4, MSANTD3, GRAP, SSH2, ESS2, ATG4A, GLDC, ST6GALNAC1, EEF1E1, FUS, TYMS, SAMD3, CENPF, KDR, NOTCH2, CENPH, ARL14EPL, PRR22, HROB, ECT2, MYO5C, AK2, CHAF1B, KRTAP19-8, PIK3R3, MDFIC, CTSC, RASAL2, DOCK5, UNK, UQCR10, SLC48A1, MYEOV, OAS2, DNAJC12, AKR1B1, CGN, TFEC, MCM10, PLA1A, IRAK1, PLVAP, BCL2L12, SLC47A1, GADD45G, PRPS1, SNRPA1, MSMP, ARHGAP9, OASL, MSX1, IL6ST, CCM2L, HMMR, ASPM, ARHGAP23, CYP2S1, SPP1, TSGA10, BORCS8, ASB7, PLK4, MYPN, UCP2, TNFSF13, ZWINT, DTL, SLC40A1, IFIT2, SNTB2, NACC2, CENPM, LRR1, PCLAF, LMBR1, DLGAP5, CFAP58, YWHAE, PLA2G7, CDC25C, RPL39L, SF3B1, LYVE1, CDK1, ANP32E, EXO1, MT1X, GCFC2, OSBP2, PPIF, EPB41L5, MAP2K3, ADISSP, EID2B, CCND1, PRRG1, TTLL5, SNRPN, CKAP2L, FITM2, CCNB2, AGFG2, GIMAP6, TANK, DBF4, ASRGL1, KIF22, ORC6, FABP4, MED20, EPHX1, CCNB1, PSRC1, SOCS1, TXNDC11, OR8B8, USP10, MKI67, TBXAS1, SPC24, CCL14, SH3BP5, CST1, LAPTM4B, GINS4, SPC25, BUB1B, CDC20, CLDN5, PSMD2, TNFSF10, PMCH, PSMD10, AKR1C3, CEACAM1, CARD8, ZNG1E, CENPE, LGALS9, TPX2, UCHL5, PRC1, SLC25A10, TACC3, CCDC102B, RBM3, ZNF503, STEAP1B, LRRC71, ECHDC1, GPER1, FST, TMEM177, SPINK5, KCTD3, COQ3, SNRNP25, FLRT3, FOXRED2, CENPU, POP1, DEF8, LGALS9C, IRAG1, AADAC, PSMD5, ALDH16A1, BIRC5, ERN2, RPL37, NOL6, PBLD, TFRC, NUP43, CETP, TLL1, TMEM121B, SLC26A4, MYZAP, CDCA8, FABP5, TECR, IFIT1, BUB1, SMC2, KIF2C, LDB1, COX20, ABCD3, FERMT3, DHH, CORO1A, PLEKHG1, KIFC1, LIMK2, GINS2, RAB26, FLRT2, TUBA1C, KIF23, RNF213, MED23, RUMY1, ANGPT1, RRM2, DAP, CXCL16, CHCHD6, RACGAP1, NCAPG, SPRYD4, GSE1, FAH, MAPK9, SRSF7, IFIT3, SUV39H1, DAZAP1, CD79B, PBK, BCKDHB, MREG, MTFR2, NDST2, DSCC1, ELMOD1, MYBL2, KIF4A, OAS1, PIGW, KIF14, PFAS, UBE2T, DCBLD2, COQ2, TTYH2, RPP30, EFNB3, SLC25A46

Column: Table6.XLSX-Hypermethylated_with_hypoxia-Gene_Name
Caption: each probe in 8 control and 8 hypoxic samples. In response to chronic hypoxia 35**6**  Genes hypermethylated with chronic hypoxia exposure  Click here for additional data file
Genes (343): ZNF207, ACVR2A, MRPS14, PPP2R3C, MFSD2A, LHX4, CSGALNACT2, SLC33A1, PGK1, PITX2, PAPOLA, SMOC1, GPN2, CCM2, MBOAT7, ADPRM, ZNF461, MDM4, ERLIN1, CPEB4, H2AC4, TBC1D15, ENSA, TRUB1, TFR2, SV2C, CCNL1, ACTR1A, SH3BP4, NFE2L1, POLR1H, EBF2, MRPL42, RSRC2, FAM133A, KBTBD2, TMED4, SACM1L, METTL3, LPL, ZBTB41, OLIG3, MRFAP1, SEC23A, NRM, ALOXE3, MRPL35, AMOTL2, PRKAR1A, SLC2A14, TGOLN2, TMEM128, EIPR1, FJX1, DRC2, EIF4G1, OCIAD1, BCL6, EEF1G, FANCI, SCYL3, SCAND3, CCT6B, MDN1, SHB, MINDY3, SELENOH, EPM2AIP1, MAPK14, ATM, CTDSPL2, DAP3, HACL1, HSPD1, LACTB2, CCNDBP1, NCOR2, BEGAIN, DCAF1, PPFIA1, LZTFL1, CD46, GLO1, TPBG, TMEM267, SLC35F6, PCDH17, GPM6A, CNOT4, ULK4, HENMT1, MAD2L1BP, VAMP3, PHF5A, AHCYL1, DRAP1, FAM111B, JAM2, TCERG1, CHST8, BKGD, MROH8, HROB, ZNF880, SLC1A4, PTGER2, FKBPL, REEP6, TSG101, CDH1, EDRF1, CRYM, MDH1, DLAT, ZNF322, AMER2, USP7, LIAS, PLEKHM3, HSPE1, JRKL, SFPQ, CTH, MRPS18B, GUCY1B1, WARS2, IGFBP2, PSPC1, PRR14, NCAPG, ACSL3, ANO8, RNF38, SEPSECS, MRM3, ELMOD3, PSMA1, MED11, WRAP53, SEC11A, SLC39A10, CAV1, SPDYA, FRMD5, TRIB2, KPNA2, COPZ1, CDC23, KCNA6, RNF135, SLC41A1, PFDN6, TANC1, GCC2, MT2A, ARL1, ARHGEF11, CIT, BCLAF1, ADGRB3, WNT5A, IGBP1, NME1, IFT70A, SGSM3, CITED1, PIK3CD, IMP3, CTNNBIP1, MAU2, DAGLA, NKX6-1, TOGARAM1, GRID1, FBF1, SMDT1, SLC38A10, DIAPH1, PHLDB2, ITGA9, OPHN1, RXRG, TASOR2, PNISR, NAA20, FNTB, MAD2L1, DHX36, PDGFRL, MEF2C, ZNF133, SEMA4C, HOXB4, PEX13, RPS19BP1, TXNDC11, BTBD17, PSMB8, ST6GAL1, GPATCH3, HDIP1, CHD3, BMP3, ATF1, PCNX4, KLHL7, OS9, KPTN, USP16, CTU1, POC1A, DNAJC28, NWD2, COL6A5, CDH6, EBF3, RPS12, SNRNP70, RILPL2, HSPA1A, TGFA, ZBTB6, POU2F1, UNCX, TYW5, PDE12, CR1, SDK1, NOS3, HOXA5, ZNF223, SLC25A44, TMEM263, ADD2, POLR3B, ATE1, OAT, TRMT5, CUTA, LRAT, CRADD, DHX15, TRAF3, RPL37A, PRDM14, ITGA1, METTL1, EXOSC9, MIPOL1, MRPL32, MAML2, ITGB5, GNG7, DHRS7B, FASTKD5, MYBL2, COXFA4, NT5C2, FAT3, CEP162, IGDCC3, PCBP1, ISM1, FSTL5, LRP10, GNS, NHLRC3, CHD6, NSRP1, AFG2B, ARMC1, AIRIM, H2AC11, AKAP13, MCOLN3, RAMAC, ESAM, KIFC1, BBS2, AFF1, PGBD4, ZNF527, TEAD1, DLX5, STXBP5, HPS3, LAMB2, BMP7, MBLAC1, WDR83, SLC44A2, HELQ, TUBGCP2, DCLRE1C, SEC11C, LTBP1, SARAF, SLC10A7, RBBP8, TNIK, DNAJC27, REV3L, VMP1, CAP2, TRPC4AP, TAP2, MRTO4, PLA2G1B, BRIX1, TRIM45, XRCC4, TRA2B, SLC25A19, SKP1, ITGB3BP, EEF1AKMT2, ABLIM2, TBC1D22A, LRRC28, RPA1, S100PBP, MVP, PCDHGA4, CLP1, TACSTD2, SSX2IP, HELLS, PEX12, QDPR, SYF2, SBDS, ATG12, AP4E1, ARL6, TIMM8B, RPL6, KCNT2, BTBD1, H2AC25, TIMM17A, SLK, SEL1L, HSPA9

Column: Table5.XLSX-Common_HIF_regulated_genes-Gene_Symbol
Caption: their response to hypoxia and HIF-binding sites (Benita et al., 2009). This study identified **5**  Genes common to three studies analyzed to identify HIF-responsive genes  Click here for additional data file
Genes (19): GAPDH, ERO1A, LDHA, SPRY1, SFXN3, DARS1, PLOD2, CA9, MXI1, PNRC1, PGAM1, FOXO3, FBXO42, STC2, TMEM45A, SERGEF, RSBN1, PGK1, PPP1R3C

Column: Table3.XLSX-Upregulated_mRNA-GeneSymbol
Caption: In response to chronic hypoxia, 1,040 and 71**3**  Table lists the genes upregulated by hypoxia exposure  Click here for additional data file
Genes (722): PHF10, NOX4, SERTM1, CCDC85C, SPOCK3, ZNF148, NPPB, ZDHHC11B, IGFN1, NCAM2, FBXO15, VLDLR, PLOD2, LY6G6C, OPLAH, FSD1L, ADORA2A, OR2G2, SYNE1, FOLH1, SERPINE2, RHBDD3, CD109, FGF17, COXFA4L2, P2RX2, THSD4, SEL1L, ERO1A, PLA2G2F, CRIP1, STRC, ADRA1D, ZNF385D, CRELD1, PDGFC, MCCD1, CDH15, KCNJ13, YIPF5, SH3RF3, SLC2A1, OR10H2, RASSF4, SARM1, TM2D1, SLC6A13, TBX19, CAPN12, TGFB2, DST, LOXL3, ADAM33, ATP6V1E2, DDIT4, POLR2F, TMC6, CD69, EGLN3, CLEC2B, NECTIN3, PNMA3, WNK4, SCGB2B2, PPIP5K1, SLC2A14, APBA1, MGAT1, SLC22A7, YPEL4, GAS2L2, TNR, UGCG, SLC22A23, FGF3, PGM1, SLC25A34, CDH2, RAB33A, AQP6, CHD5, RNASEL, IER5L, C16orf86, LSP1, CDCP1, ADAM8, GAL3ST4, AGPAT5, LOX, PGGHG, EPHA1, RALGPS2, SRRM3, CSMD3, FILIP1L, HNRNPDL, LDHD, TBC1D10C, EMID1, MTHFD2, IGIP, TCAF2, TNNI2, AIRE, PDZD2, FSTL3, CCNT1, GLI2, CAND2, CLU, COL20A1, MYOM3, DNAH5, SGCE, SAXO4, PVR, FBLN7, ZNF704, GSG1L, GSDMB, SEMA4B, FRAS1, GARIN1B, KCNA6, SPACA5, VASH2, CCNDBP1, ADSS1, GTF2A1, NIBAN1, FCRL2, KLK14, ZNF404, SYT17, MANBA, PAX9, NPB, TESMIN, APOL6, GPR39, PRSS27, PAPPA, SLC39A5, TPPP3, BARHL2, MAMSTR, KCNQ5, HK2, NR2E1, HOXD1, FAM107A, CHST2, PXDN, PURG, RASD1, CYTH1, TRO, FOXS1, COL5A1, OBSCN, TUBE1, PON3, GPRC5D, ANKRD24, ZP3, LCT, ZNF774, CIMAP1B, CD7, CHRNE, SLC25A37, EFNA5, ULBP1, SPN, LRP1, LSMEM1, KCTD16, LSMEM2, ADRA2B, PLEKHG7, ABITRAM, EEIG2, SENP6, C17orf67, CRHR1, FPR1, GPR68, CATSPERH, ITGB2, MNMIP1, HOXD9, IHO1, SACK1A, HHIPL1, VCAN, C2orf81, IGSF3, MN1, CFAP96, TMOD4, IL1RAP, KMT5C, DNHD1, PDZK1IP1, ILDR1, MMP10, PIERCE2, DNASE1, RELB, PRTFDC1, DOK7, EEF2KMT, MIEF2, APCDD1L, PRSS36, NRN1L, PDZRN3, CARMIL2, CAMK1D, NPTX1, ATF3, OPN3, SLC1A7, WFDC3, FOXD4, ADAMTSL5, ENTREP2, LTC4S, GCNT4, PDLIM4, ZNF630, AKAP12, NIPAL4, MEST, ODAM, P2RX6, EN1, FGF11, TNNC2, PDIA2, FBN1, SLC23A3, SMIM24, OGA, TPPP2, JADE2, PABPC4L, KRTAP6-1, RIPK3, CLTC, ACTL6B, PIWIL4, KLF11, C10orf67, OR10W1, PROSER2, ADAMTSL4, BCAR1, ANKRD36B, BOC, CRIPTO, PIP5KL1, LEPROTL1, COL1A2, DCLK1, RASGRP2, DEPP1, DDIT3, ATP8A1, OR56A5, SPAG8, MUCL3, SLC7A14, PCDHA13, ICOSLG, IGF1, BLCAP, RDH13, SIGLEC11, NXPH3, FAAH2, NUPR1, GALNT15, SLITRK5, ERRFI1, P3H2, CCDC81, SMIM17, SORCS2, ZNF805, SDC4, TRPM8, NFATC2, SLC1A4, TRAF5, GDF7, EPB42, NFIL3, MAGEE2, PLIN1, EGR1, ASS1, PTGFR, FFAR1, WDR5, FBXO32, DENND2D, ZNF157, GPCPD1, POMC, COL1A1, DIO3, TCEA3, GCM2, HNRNPU, ELL2, TMIE, PTK6, CXorf49B, CNN1, FTCD, CLDN3, ZNF233, MAMDC2, AK4, BCL2, SMCO2, ARHGAP21, ADM, H2AC6, HIF3A, ZNF501, CXCL5, CNKSR3, B3GNT8, PIM1, PDE5A, NDRG1, ADA, SERTAD4, SUN5, GAGE7, SEZ6L2, SEMA3A, ARHGAP30, VEGFC, ADGRD1, AKT2, CCL19, PTGER1, C11orf86, LHFPL3, ITIH2, WDR93, TNXB, JDP2, GPD1, TGFBI, ADM2, HLA-B, COL8A2, LYPD1, TMEM158, PDLIM3, TRABD2B, SEMA4F, NANOS1, VAT1L, CYP39A1, DYNLT5, TNNT2, SHISA3, BRD3, CHPF, ZNF532, NAPSA, STARD9, NEDD4L, SLFNL1, ZC3H6, RSPH9, SLC2A3, IGSF23, GSG1, IDS, LRFN3, ASPN, C5orf63, RIMS1, C8G, FGF18, SYNPO2L, ART4, MS4A7, SORBS2, MPPED1, PAPLN, ELFN2, RHBDF2, SPAG4, HEPN1, MYL11, TAS1R3, BCL7C, NKAIN4, TAGLN, C1QB, ENO2, GDF6, KCNK3, ANGPTL4, JPH3, DAAM2, PHGDH, ALDH1L2, ADIPOQ, TLE6, BDNF, HSF4, TRIL, WFDC10B, SGIP1, NOG, CHADL, FBLN2, C6orf15, TENT5A, ZNF81, GHDC, MAG, AFF3, GPX7, NANOGNB, MMP23B, VEGFA, KPNA1, ARRDC3, CCNP, GPR35, WNT2B, OR1J2, CCDC154, TBX4, ZBTB16, SELE, PLAC8, SDS, GADD45B, DERL3, ANKRD36, PRB3, AQP1, C1QL2, TBX1, NEURL1, GOLGA8R, CCL5, TSKS, BGN, RASL10A, MCF2L, DHRS2, RHBG, SYTL2, TEKT4, SULF1, SEMA5A, BIRC3, CELF4, SFRP1, NPM2, PTGIS, CBS, NAALADL2, PAX8, TRIQK, LSS, RASGEF1A, HOXB9, FAM228A, CHAC1, B3GALT4, TCEAL7, SSC5D, LEPR, MACROD2, HSD17B2, CALHM6, SLC7A5, CCN5, FAM180B, P4HA1, SMAD7, C20orf141, SLCO5A1, S100A14, MIMS1, PGC, INPP4B, ENDOV, SLC16A11, NR3C1, C1QL1, NRK, AQP8, TBX3, H1-7, FAM13A, ADAM12, TXNDC2, SLIT1, MAN1B1, ANKRD37, WSCD2, LY6K, LURAP1L, GZMM, DNAH8, COL5A3, PLEKHA5, CEBPG, ZC3HAV1L, FBLL1, FSCN2, PLOD1, C1QTNF1, PSAT1, MME, RP1L1, AJUBA, CKB, SNX33, ADGRG6, KRTAP1-3, ANKRD53, ANKFN1, CD300LF, GCNA, TMEM8B, OSCAR, RGS11, GALNT9, MFSD2B, SLC22A14, ALDH8A1, ODAD1, KRTAP19-2, B3GNT7, SPMIP8, BMF, BACH1, IRF2BP2, ELAPOR2, CLMP, MMP2, CORO2A, COX4I2, MXI1, PPARG, PHKG1, TIMP3, INHBA, ZC3H12D, SLC22A12, ZFP3, DRD4, NXPH4, RTL5, VAMP4, FAM181B, TPM1, CYTIP, FOXA1, LOXL4, CCER2, PDGFB, SLIT3, HTRA3, TMPRSS15, SYNPO, IGFBP3, HCAR2, HPX, SPDYE3, CCDC149, KANK1, DEF6, ASNS, CD37, CFAP251, CPLX2, GAGE2B, PIEZO2, VWA5B2, DDX43, CPT1B, MXRA8, RALYL, PRR29, IL33, PRY2, FAM181A, ATM, CFAP20DC, PRB4, VTI1A, PERM1, CLEC3B, C1orf21, MZB1, DEFB4A, EGLN1, EFS, GGT7, MIOX, SLC7A2, SLC6A9, DKK1, DRGX, PCK2, STC2, ACER2, IVD, MARK4, TLE2, LAMA4, PRKCZ, YIPF4, GPHB5, COL6A2, KLHL20, CCDC7, ITPR2, PRRT2, LIF, MMAA, NELL2, CYP3A5, SPINT2, PKD1, ZFTA, PRODH, TCF7L2, SULT1E1, SALL4, MYOZ3, BSND, PPP1R3C, LYNX1, PPFIA4, CALCR, PVALB, ITGA7, ENTREP1, ST6GALNAC2, ANKRD33B, FNDC3A, ESPNL, HOMER1, CAMK4, PPP1R14A, CLDN14, CSPG5, MAF, ADRA2A, SGPL1, EBF4, NMU, HES4, CPLX1, MDGA1, TG, CXCL12, ADORA1, DUSP6, PTPRH, MYO15B, EVI2A, ZNF467, CD8B, LIM2, RGS9, PPAN-P2RY11, REM2, SEMA3B, RPS24, FOXL2, HAPLN2, NR4A3, RNF207, C2CD4B, MIA, PXMP4, TMEM45A, TULP1, PPP1R3G, FAXC, ADRB1, TSC22D2, FBLN5, SERPING1, ZFAT, NEK6, STMN3, P4HA2, ADAM20, COL9A2, COL5A2, XPA, SCN3A, MAMDC4, NCKAP5, NUTM1, CCL15, PKP1, SPOCK2, CTU1, OR1F1, MMP19, DRC12, CD28

Column: fphys-08-00365.nxml--Gene_symbol
Caption: each probe in 8 control and 8 hypoxic samples. In response to chronic hypoxia **3**  Shows the genes with correlative changes in mRNA levels and DNA methylation in response to hypoxiaMYBL2MFSD2ANCAPGC17orf53HELLSMAD2L1KIFC1NOS3FAM111BCITSFPQTXNDC11FSTL5ENSAZNF207PGBD4KPNA2
Genes (17): ENSA, NOS3, KIFC1, SFPQ, PGBD4, HELLS, FAM111B, HROB, CIT, MFSD2A, MAD2L1, MYBL2, FSTL5, ZNF207, KPNA2, TXNDC11, NCAPG
